Paper: PMC11410310
Source: Rummagene, which extracts columns of genes from supplementary tables. Genes are given as human symbols even where the study used another organism, and not in the table's order.

Column: ijmm-54-05-05419.nxml-Table_III-Gene
Genes (15): TERF2 MANEA RAPGEF5 AGT RETN TNFAIP3 S100A8 JUN GAS2L3 TERT CAT GATA2 MKI67 IL1B TMSB15A
